Paper: PMC11313330
Source: Rummagene, which extracts columns of genes from supplementary tables. Genes are given as human symbols even where the study used another organism, and not in the table's order.

Column: ijms-25-08343.nxml-Table_1-Gene_Name
Genes (8): GPX7, GPX6, GPX1, GPX2, GPX3, GPX4, GPX5, GPX8
